Paper: PMC12520579
Gene lists read by software from the paper's tables and supplementary files (Rummagene). Names were converted to human gene symbols, whatever the organism studied; row order is not kept.

Column: ADVS-12-e07241-s001.docx-0-Gene
Genes (7): BDNF FGF2 GDNF IL6 NCAM1 NGF VEGFA
